Paper: PMC10963383
Gene lists read by software from the paper's tables and supplementary files (Rummagene). Names were converted to human gene symbols, whatever the organism studied; row order is not kept.

Column: main.nxml-Table_3-Protein
Genes (6): TP53 HIF1A CASP3 IL6 JUN MAPK3
